Paper: PMC11663794
Gene lists read by software from the paper's tables and supplementary files (Rummagene). Names were converted to human gene symbols, whatever the organism studied; row order is not kept.

Column: 43018_2024_841_MOESM2_ESM.xlsx-Supplementary_Table_1-Unnamed_3
Genes (147): PRSS27, ARHGEF26, B4GALT7, WDR25, CASP7, ATAD5, VASH2, ARSB, DDX27, BCAS3, HACL1, CLOCK, CSF3, MCCC1, TANGO6, KALRN, SLC26A8, ADAMTS20, DDX60, INTS15, GRIN3B, ORC6, SPMIP5, UBQLN3, UVSSA, MS4A10, TMEM255A, TCF19, CSMD1, CHRNA3, COL7A1, VASP, SLC26A3, PTGES3, CARMIL3, ATP2B2, ADAM29, SMAP1, TRIM44, DMD, FIZ1, PEBP4, AXIN2, BLM, DNAH12, OFD1, IRF2, RPS6KA1, DBN1, ZNF534, UBR3, PEX1, ARV1, PPIP5K2, FOXK1, SSH3, IQSEC3, MCOLN1, ASXL1, KPRP, ACVR2A, HIRA, SPTBN4, PLIN3, MYOZ3, UBR4, TBC1D31, EPB41L4A, FGFR3, FAM177B, PILRB, NUP42, TAS2R14, PCP2, DVL1, GDF6, REV3L, BCOR, SS18, AP1G2, PHF2, UBE4B, CACNB2, MBD2, SV2C, MYO3A, MUC19, NAIF1, CA8, GREB1, NOP14, ABCA1, CD59, MARCKS, SASS6, DOCK7, RPL22, NRCAM, TESK2, ZSCAN25, FRMPD3, CYFIP1, WDR97, ARHGAP17, CAMSAP1, SIGLEC8, OR7E24, HGFAC, PPL, ATR, PTPN12, PDE4D, SNRPG, NR0B1, IGSF9B, DNAH3, RASGRP2, CEP290, GRM7, CALD1, ANKRD34B, AXIN1, KMT2B, TNRC18, TAF4B, COL21A1, ABCC5, ANO4, ZNF462, HPS1, SPART, CD164L2, GSE1, PRICKLE2, ANTXR1, CARD19, AKAP6, GIPC2, EVI5, PDCD6IP, MORN1, DSN1, RSPH9, MRPS27, ITGB4, RNF145, FUBP1

Column: 43018_2024_841_MOESM8_ESM.xlsx-Fig_4e-Unnamed_1
Genes (7): AXIN1, KRAS, BRAF, TP53, NRAS, ERBB2, PIK3CA

Column: 43018_2024_841_MOESM9_ESM.xlsx-Fig_5a-Unnamed_1
Genes (12): ETV5, AXIN2, ID2, E2F1, CDKN1A, ID1, DUSP6, ETV4, LGR5, RNF43, BAX, TCF7
